Paper: PMC9320801
Source: Rummagene, which extracts columns of genes from supplementary tables. Genes are given as human symbols even where the study used another organism, and not in the table's order.

Column: APM-130-383-s003.xlsx-Supp_Data_1_Baseline_Chronic_DR-gene
Caption: and FWER < 0.05 (Fig. S4), with 72 genes upregulated and 234 genes downregulated (**Data S1**)  Data S1 Baseline Chronic DRFU vs Control DEGs  Click here for additional data file
Genes (286): ATP13A4, KPRP, TIAM1, ASPG, YOD1, SMIM5, ACER1, KLF4, ESYT3, TMEM45A, S1PR3, FLG2, DMKN, ALDH3A1, CYP4F12, AADACL2, SPINK5, SPRR2G, ERBB2, PAQR7, KCNJ18, ECHDC2, CXCL1, IFFO2, NEU2, DCT, TMEM158, CARD14, MEFV, RAI14, CASP14, PGLYRP3, NT5E, SLC22A23, CDC42EP2, LCE2B, RGS16, HS3ST6, TNFRSF12A, TUFT1, KRT2, PSORS1C1, VSIG10L2, FAT2, WFDC12, TENT5B, ALS2CL, ARHGEF37, KRT10, WNT16, VSIG10L, FABP5, XKRX, IL20RA, CHST11, S100A4, SLC47A2, CSF3, BCAT1, LCE2D, FRMPD1, GAN, BCL2L10, CACNB4, CSF2RB, NELL2, CXCR1, PLA2G4D, LPIN3, CYP4F22, LCE1F, KRT1, LCE2A, PHGDH, GLDC, CDR2L, EPHX3, TINCR, ENDOU, ELOVL4, FCGR2A, THEM5, LCE1B, ARHGAP9, SERPINB13, EPHA1, SCNN1A, IL1B, TMEM86A, EML6, IDE, MFAP3L, CAPNS2, SYTL1, CXCL5, GJC1, PRR16, ITGA5, SLC15A1, S1PR5, DENND2C, CHP2, FCGR3B, MMP9, TNNT2, TYRP1, BPIFC, SDR9C7, LYNX1, KCNK5, LAMB4, IMPA2, LY6G6C, PATJ, POF1B, FPR1, SPTLC3, KPLCE, GRHL1, EVPLL, TGM5, SLURP1, LTB4R, KLF2, KRT73, VIPR1, ANK1, PIK3C2G, SMPD3, ARG1, SDR42E1, LTB4R2, TRPM1, LCE2C, NCF1, FKBP10, FETUB, IL37, RPTN, CERS4, TP53AIP1, TREML2, LILRB2, C5AR1, KLK13, CXADR, CSF3R, CASZ1, GLB1L3, STARD8, SCNN1B, PLXNB1, IL3RA, HRNR, CCR1, PLA2G4F, CES4A, DHCR24, CXCL3, TMEM79, MT1X, LIPM, DEFB1, UPK1A, ALPL, GLTP, ITGB3, TMEM54, GPT2, TACC2, PTK6, LCE1D, NEB, SDC2, CCL18, IPPK, SERPINA12, RBBP8NL, CNGB1, ZNF750, TTC22, HR, HSH2D, WNT3, PTGS2, TRPA1, HOPX, RIPOR2, LCE1C, FADS6, HHIPL1, LCP2, LCE1A, PTPRN, SOX21, DUOX1, KRTDAP, EFNA3, CRNN, ATP6V1C2, CDSN, CCN2, LCE1E, FLG, EXPH5, HAL, ADGRG3, TNFAIP6, ANXA9, P2RY1, MAP3K6, CYSRT1, TNFRSF10C, TGM3, UNC93A, DEGS2, LCE6A, SRGN, SH3RF2, EPHX2, ARHGAP40, CHL1, ARHGAP32, OSM, ESPN, CRYBG1, CTNNBIP1, TM7SF2, PROK2, FGR, UCHL1, LGALSL, PYDC1, ANKRD35, FBXO27, ARRB2, EPS8L2, ATG9B, FFAR2, GSDMA, FGFR3, AKR1B10, LILRB4, SGPP2, HAS1, GPR15LG, FCGBP, ASPRV1, SERPINB12, FHDC1, TMPRSS13, MPP7, LRATD1, FOXN1, ULK3, POU3F1, EPHB6, NR4A1, PCP4L1, RDH12, IL20RB, CPA4, THSD4, ADAMTS12, TFAP2B, APOBEC3A, ANO9, FPR2, PMEL, ARHGEF5, PADI4, CSTA, KRT9, LGALS7, PADI1, BNIPL, TCN1, DSC1, ALOX12B, FERMT2, CDHR1, ARHGEF4, RAPGEFL1, TMEM184A, USH1G, HOOK1
